Paper: PMC8862379
Source: Rummagene, which extracts columns of genes from supplementary tables. Genes are given as human symbols even where the study used another organism, and not in the table's order.

Column: 13148_2022_Article_1247.nxml--Gene
Caption: together, and the neutrophils cluster together across these ten loci. As displayed in Table **2**  10 CpG overlap between adult blood and cord bloodKREMEN2EFCC1YAP1UBTFFATSVCLMSS51MCC1CHTF8
Genes (9): MCC, KREMEN2, EFCC1, C10orf90, VCL, CHTF8, MSS51, YAP1, UBTF
